Gene lists read by software from the paper's tables and supplementary files (Rummagene). Names were converted to human gene symbols, whatever the organism studied; row order is not kept.

Genes (8): CRYAA, ENO3, GADD45G, IGFBP1, NR4A2, RAB26, RTP4, SOCS2
Column: fimmu-16-1698740.nxml-Table_2-Gene

Genes (6): CD36, CPT1A, ENO3, FASN, PPARD, SCD
Column: fimmu-16-1698740.nxml-Table_3-Antibody

Genes (16): CCL5, CRYAA, ENO3, FOS, GADD45G, IER3, IGFBP1, IL6, JUNB, MCAM, NR4A1, NR4A2, PPP1R3C, RAB26, RTP4, SOCS2
Column: Table1.xls-Supplementary_File1-Node2

Paper: PMC12586024
